Paper: PMC11847453
Source: Rummagene, which extracts columns of genes from supplementary tables. Genes are given as human symbols even where the study used another organism, and not in the table's order.

Column: jir-18-2499.nxml-Table_3-MCC; jir-18-2499.nxml-Table_3-Degree
Genes (15): AICDA, AURKB, BIRC5, CDK1, EXO1, IFI44L, IFI6, IFIT1, ISG15, OASL, RSAD2, SIGLEC1, TYMS, UCHL1, USP18

Column: jir-18-2499.nxml-Table_3-MNC; jir-18-2499.nxml-Table_3-Closeness; jir-18-2499.nxml-Table_3-EPC
Genes (15): AURKB, BIRC5, CDK1, EXO1, IFI44L, IFI6, IFIT1, ISG15, OASL, PXDN, RSAD2, SIGLEC1, TYMS, UCHL1, USP18
